Gene lists read by software from the paper's tables and supplementary files (Rummagene). Names were converted to human gene symbols, whatever the organism studied; row order is not kept.

Genes (20): ARID1A, ATM, BAP1, BRAF, CDKN2A, CDKN2B, ERBB2, FGFR2, IDH1, IDH2, KMT2C, KMT2D, KRAS, NF1, PBRM1, PIK3CA, RASA1, SMAD4, TERT, TP53
Column: JSO-131-1352.nxml-Table_2-Gene; JSO-131-1352.nxml-Table_3-Unnamed_0

Paper: PMC12186109
